Paper: PMC3778125
Source: Rummagene, which extracts columns of genes from supplementary tables. Genes are given as human symbols even where the study used another organism, and not in the table's order.

Column: v1.xml-Table_3-gene
Genes (8): ASIP BNC2 HERC2 KITLG MC1R SLC24A4 TYR TYRP1

Column: v1.xml-Table_4A-gene
Genes (9): ACTN3 BOD1 EFEMP1 HMGA2 LIN28B SDR16C5 ZBTB38 ZNF341 ZNFX1

Column: v1.xml-Table_4B-gene
Genes (9): ALDH5A1 CHRM2 COMT CTSD DTNBP1 KATNAL2 MDGA2 SNAP25 WWC1
